Paper: PMC12154121
Gene lists read by software from the paper's tables and supplementary files (Rummagene). Names were converted to human gene symbols, whatever the organism studied; row order is not kept.

Column: ijms-26-05063.nxml-Table_2-Gene
Genes (5): TYR, MITF, AOX1, DCT, GAPDH
